Paper: PMC12310285
Source: Rummagene, which extracts columns of genes from supplementary tables. Genes are given as human symbols even where the study used another organism, and not in the table's order.

Column: cvaf077.nxml-Table_3-Interaction_effect_PVI_Sex
Genes (8): HK1, HK3, LDHA, LDHB, PFKL, PFKM, PFKP, PKM
